Source: Rummagene, which extracts columns of genes from supplementary tables. Genes are given as human symbols even where the study used another organism, and not in the table's order.

Genes (8): ABCA1, ADAM17, ATF3, DUSP6, KLF4, MAP3K3, NOX1, SLC7A1
Column: v1.xml-Table_I-Key_target_genes_regulatory_pathways

Paper: PMC13810468
